Paper: PMC6722070
Gene lists read by software from the paper's tables and supplementary files (Rummagene). Names were converted to human gene symbols, whatever the organism studied; row order is not kept.

Column: 41598_2019_48987_MOESM5_ESM.xlsx-supp_table_5-Unnamed_2
Caption: across genotypes were chosen for functional analysis. These ten miRNAs had a total of 687**5**  Supp data 5
Genes (138): SRP68, PRR23D1, LCOR, CD82, OMG, EVA1A, PRR23D2, NPAS3, ZBTB4, ADCYAP1, FGF2, FBXL20, SLC30A4, ILDR2, EDAR, OSER1, ITPR2, MS4A7, REEP1, ZFPM2, TANC2, TCF4, SPOCK3, ACVR2B, RSBN1, CCDC88C, ATP13A3, ZC3H12B, NPEPPS, CASK, NAV2, VCPIP1, SSX2B, TMBIM6, RBM24, MAPK6, ARGLU1, CDH12, RFX4, SOX6, ZNF20, SOX5, TMEM106A, CACNA2D1, FOXN3, ZDHHC9, GAREM1, DICER1, EP300, KDM6B, ZSCAN4, CLOCK, PPP6C, RAMAC, AFF4, PCGF2, ETNK1, ARID2, NCDN, NEIL1, HEATR1, DYNLRB1, ZNF430, TBR1, PCGF3, ZNF626, TM4SF19, ATP6V1B1, NMNAT2, CELF2, ZNF19, PTBP3, MYEF2, NTNG2, MAMDC2, ANO3, USP14, PTPN4, EHD3, TRIOBP, KPNA3, RHOBTB1, COBLL1, ZBTB34, MED26, PPP1CC, ALB, HYCC2, IPO4, EDA, LIN28B, BCLAF3, ZNF773, RAB5C, PDZD8, ZHX1, CA12, SHISA9, RFX3, SLITRK3, CD40LG, SLC20A2, VAV3, MCU, SPI1, FUT8, CTTNBP2, MYH13, ANKRD40, PDGFRA, EIF5, ZSWIM1, TP53TG3D, PIGB, RAET1E, TOMM70, SOS2, PAM, VSNL1, ERICH3, TGM2, ZNF136, ASH1L, DDX1, TOP1, PTBP2, LY9, HNRNPC, ATF2, MRFAP1, CCDC91, DVL1, UPF2, TESK2, DGKG, TIA1, MORC4, KCNIP3

Column: 41598_2019_48987_MOESM5_ESM.xlsx-supp_table_5-Unnamed_3
Caption: across genotypes were chosen for functional analysis. These ten miRNAs had a total of 687**5**  Supp data 5
Genes (136): PTPN4, VAV3, BCLAF3, VSNL1, EHD3, SOS2, ZBTB34, FOXN3, TESK2, ZDHHC9, MAMDC2, PRR23D1, RAB5C, LY9, PPP1CC, HEATR1, MED26, PTBP2, ACVR2B, PTBP3, CCDC88C, PIGB, MYH13, KDM6B, OMG, NAV2, ATP13A3, NEIL1, MYEF2, EDAR, TOP1, KPNA3, FBXL20, REEP1, NTNG2, TOMM70, HNRNPC, ZC3H12B, ZBTB4, ZSWIM1, ZNF430, ETNK1, MAPK6, ZNF773, TP53TG3D, DGKG, EDA, ERICH3, DDX1, PPP6C, ADCYAP1, RSBN1, LCOR, ZNF20, CCDC91, FUT8, EIF5, RBM24, LIN28B, NCDN, EP300, ZHX1, SOX5, SHISA9, ANO3, SPOCK3, PAM, ILDR2, CDH12, TIA1, ARGLU1, CASK, ATF2, ITPR2, DYNLRB1, ZNF19, CLOCK, SLC20A2, ZSCAN4, CA12, GAREM1, RAMAC, CACNA2D1, DVL1, TMEM106A, TCF4, EVA1A, SLC30A4, TBR1, HYCC2, PDGFRA, AFF4, SRP68, PRR23D2, RFX3, PDZD8, NMNAT2, MS4A7, CTTNBP2, PCGF3, MCU, RFX4, ZFPM2, CD82, NPEPPS, ANKRD40, NPAS3, CD40LG, OSER1, SLITRK3, UPF2, SPI1, CELF2, ARID2, TANC2, RHOBTB1, IPO4, DICER1, FGF2, ASH1L, MRFAP1, ZNF136, KCNIP3, ATP6V1B1, TM4SF19, MORC4, COBLL1, TMBIM6, RAET1E, TGM2, USP14, SOX6, ZNF626, VCPIP1, TRIOBP, ALB
